Paper: PMC3464012
Source: Rummagene, which extracts columns of genes from supplementary tables. Genes are given as human symbols even where the study used another organism, and not in the table's order.

Column: v1.xml-Table_2-Target_tissue
Genes (10): ALX3, BEND4, BTG4, DOCK8, GJC1, GLP1R, HOMER2, NPTX1, VSX2, ZNF583
